Source: Rummagene, which extracts columns of genes from supplementary tables. Genes are given as human symbols even where the study used another organism, and not in the table's order.

Genes (5): ATP4A, ATP4B, CCKBR, GHRL, PGA5
Column: 1755-8794-6-41.nxml--Description
Caption: performing a regression analysis of corpus gene expression in the three patient groups (Table **4**)  The genes showing the highest down-regulation of corpus expression in patients with corpus atrophy (ranked by regression coefficients)R 2AMCaseMRGPRDCHRDATP4AAQP4AGXT2L1PTGER3ATP4BFGAFGBOGG1CKBGPR30CPA2SIGLEC11SH3GL2FLJ35258CDH2FNDC5MFSD4TRIM50ZNF533CLIC6SERPINA5CLCNKADNER

Genes (24): AQP4, ATP4A, ATP4B, CDH2, CHRD, CKB, CLCNKA, CLIC6, CPA2, DNER, ETNPPL, FGA, FGB, FNDC5, GPER1, MRGPRD, OGG1, PTGER3, SERPINA5, SH3GL2, SIGLEC11, SLC60A1, TRIM50, ZNF385B
Column: 1755-8794-6-41.nxml--Symbol

Paper: PMC4015281
